Paper: PMC6145504
Gene lists read by software from the paper's tables and supplementary files (Rummagene). Names were converted to human gene symbols, whatever the organism studied; row order is not kept.

Column: pone.0201401.s004.xlsx-Ark1-Coomassie_staining; pone.0201401.s004.xlsx-Ark1-Stain_Free
Caption: (XLSX)  Click here for additional data file
Genes (9): ATP5PF F2 F3 F5 F7 F8 KRT3 KRT4 KRT5
